Gene lists read by software from the paper's tables and supplementary files (Rummagene). Names were converted to human gene symbols, whatever the organism studied; row order is not kept.

Genes (6): AHCYL1 DKK2 KLF6 SLC1A7 SPACDR ZMAT4
Column: life-15-01668.nxml-Table_1-Gene

Paper: PMC12653694
